Paper: PMC11389377
Source: Rummagene, which extracts columns of genes from supplementary tables. Genes are given as human symbols even where the study used another organism, and not in the table's order.

Column: crc-24-0100_table_s2_suppst2.xlsx-Sheet1-Unnamed_0
Genes (5): DAXX, KMT2C, MEN1, TP53, ZNRF3
